Gene lists read by software from the paper's tables and supplementary files (Rummagene). Names were converted to human gene symbols, whatever the organism studied; row order is not kept.

Genes (6): ACADM, ATP2B1, ELF2, IGFBP5, MEN1, PTEN
Column: fgene-12-733925.nxml--Target_genes
Caption: ruminant mammary lipid metabolism, miRNAs are also involved in the regulation of other processes (**Table 3**)  MiRNAs regulate other processes in mammary lipid metabolism in ruminantsGHR, IGF1RSTC1, MMP1IGFBP5PPLRATP2B1ELF2MEN1PTENPKAN3ACADM

Paper: PMC8591074
